Paper: PMC8804385
Gene lists read by software from the paper's tables and supplementary files (Rummagene). Names were converted to human gene symbols, whatever the organism studied; row order is not kept.

Column: Table2.XLSX-DEGs-Gene_symbol
Caption: Click here for additional data file
Genes (312): B3GNT4, ADGRB3, PARD6B, AGR2, OCLN, LYPD3, TMEM266, EPCAM, PRUNE2, SPRR2D, LY6E, KALRN, SFN, PSAPL1, EPS8L2, PPARG, CDHR1, AGR3, ADRB2, SPRR2G, PLEKHG1, UNC13D, CDH18, BICDL2, FUT9, SLC6A14, GPSM2, XKR6, FBXL16, SPRR1B, KIAA0040, VILL, HOXC10, TPRG1, ATG9B, C11orf52, L3MBTL4, DOCK3, NR4A1, GRHL3, ZFP57, SLC6A2, ANKRD22, C3orf52, GJB4, TAFA2, KRT10, CLDN1, TMEM79, SDR42E1, SPRR1A, TSPAN1, LRATD1, SERPINB5, TNS4, TMEM132B, LY6G6C, RNF125, TMEM125, PAK6, WFDC5, MYO5B, CDSN, INPP4B, XAGE2, COCH, PRRG4, MFSD2A, PKP3, ABCA12, PLAAT2, CYP4B1, SDR9C7, EXPH5, ZDHHC11, PKP1, MAL, GPR39, L1TD1, SEMA4D, KRT27, MSC, GNA14, ZBED2, CHRDL2, PLCH2, DNER, PRPH, ANK3, CHRDL1, C1orf116, VSTM2L, GGT6, ATF3, FBXO2, LLGL2, KLC3, ABLIM3, COBL, KRT80, NPY1R, CARD14, ZFP42, LY6D, SOAT2, ACOT11, PPP1R14C, COL17A1, ADGRV1, AADACL2, SFTA2, PSD4, BAIAP2, ESRP2, GOLT1A, B3GNT3, HOXD11, KLRG2, BNIPL, MPPED1, DUOX1, KRT34, BEAN1, LYPD5, GRID2, DSC1, AREG, CYB5R1, GALNT6, KDF1, MACC1, SGPP2, SLC60A1, OSR1, POF1B, RSPH1, GSTO2, PTK6, CAMK2B, LCE3D, CLIC5, TMEM40, NRXN3, GAL, LGALS7, SEMA3D, HOXD10, FUT2, MARVELD3, CAPNS2, LAMB4, CGN, TMEM184A, SPTLC3, IGSF9, ARL14, EPHA2, CLDN4, RBFOX1, ERBB3, MSLN, LAMP3, MPZL3, CD55, CNGA1, KLK11, SPINT1, PRSS16, RASEF, AP1M2, RAET1E, SACK1B, C6orf132, EMP1, ELF5, CXCL11, PRSS2, SYTL1, RAB11FIP4, GJB6, MST1R, BCL11B, FAM3D, CRB3, SULT2B1, GCNT3, DMKN, CERS3, NBEAL2, WDR62, KRT33A, WNT11, IRX2, TMEM238, PHACTR3, CES1, PMAIP1, ELOVL7, EPHA1, WNT6, HR, DEFB103B, LGALS7B, OR7C2, KRT17, HSD11B2, IL36RN, SSTR1, CDC50B, PLEKHA7, IL22RA1, KRT72, HPSE, MTUS2, PHLDB3, SPINK5, STYK1, COL6A6, HES5, N4BP3, CYP2J2, PLA2G4F, HOOK1, COX6B2, TMC4, FOXP2, PRSS1, PLEKHN1, S100P, PRSS3, DSG1, ATRNL1, LY6K, KRT16, EPB41L4B, CCDC85A, CHP2, LAD1, TNXB, CAMSAP3, OVOL2, PLK2, EPS8L1, GRHL2, FAM25A, IL1RN, WNT3A, MUC16, SLC27A6, CLMN, SH3TC2, ZNF750, ESRP1, MTTP, CA13, SDCBP2, EREG, IFNLR1, KRT14, MAP2, PTPN3, RGS20, DST, KCNK13, KCNN4, ARHGEF16, TTC39A, DAPP1, SACK1H, PGCKA1, ENDOU, CDH1, TH, AHNAK2, P2RY2, RSPO2, RNF39, CALHM3, C19orf33, DSP, NGEF, ARAP2, KCNG1, SH2D1A, CXCL14, CWH43, DUSP5, IL20RB, FOXD1, LGALSL, CYP26B1, TMPRSS6, STAP2, TFAP2B, ATP10B, HAND1, TMEM45B, ZNF185, LYPD6B, RAPGEFL1, PCDH20, STAC, TGM1, ARHGEF5, CDH10, PSCA, DLX3, PPP2R2B, EDN2, SPMIP5, GRAMD2A, LAMA3

Column: Table1.XLSX-DEGs-Gene_symbol
Caption: Click here for additional data file
Genes (518): NOL8, CKAP2, ECPAS, HLTF, ZNF654, FMN1, ATP2B1, ATP6V1C1, CFH, POLK, FGFR4, CP, NUCLEOLIN, RSPO3, ARID4A, ABCC9, ABCE1, HIF1A, MYOZ1, IFI16, MAP1B, LGR5, EHF, EEA1, SBNO1, HSPH1, DNAJC13, FREM2, ZNF614, EIF3A, F13A1, USP16, DLD, SYNE2, IDE, EPS8, MRC1, POSTN, SETX, HOOK3, BIRC3, FER, TOP1, TASOR2, NEXN, UPF2, SNX2, WDR75, DOCK10, ICE1, PIK3C2A, NOC3L, FNBP1L, WFS1, TAOK3, LRRK2, EIF5B, ZC3H13, MYO5A, HEY1, CALU, BOD1L1, HP, PDGFD, MMP8, SLK, CCDC186, CDC5L, N4BP2, ERCC6L2, NCAPG, DMXL2, PHF3, CHD2, ECHDC1, GOLIM4, ICAM2, RARRES2, SLC10A5, PNN, RAPGEF6, TMEM100, UTRN, PLA2G2A, DMTF1, KIF18A, AGL, MTUS1, POLR2B, SLC6A4, DEPP1, SAMD9L, VSIG1, IRAK3, DNAJC21, SUPT16H, TAX1BP1, CEP350, ADIRF, LDHB, SLC7A11, UTP20, FAP, USP47, RECQL, LTV1, AP3B1, NKG7, NARS1, ASCC3, TOPBP1, PHF20L1, WDR3, SDAD1, RSRC1, TSHZ2, ANKRD36, C5, GAPT, RRM1, PRDX5, PBRM1, CKAP5, UFL1, DDX3X, GOLGA5, TTN, SLC1A3, VEPH1, SF3B1, ZNF675, CENPU, RIOK1, TWF1, TXNRD1, ZNF799, ZC3H15, IPO7, DPP4, PLS1, IQGAP2, ZNF146, ROCK1, PLIN2, NSF, CLTC, SPART, PPIP5K2, GGTLC1, IWS1, ANKRD12, KIF11, NUSAP1, BLZF1, NBN, DIAPH2, ANKRD22, DHX9, HOOK1, NXF3, GOLGA4, MKI67, DNAJC10, CRYBG3, TARS1, MPDZ, VSIG2, H4C3, CHD1, DLL4, PYROXD1, CFAP44, RPAP3, NRIP1, EPHA4, UBXN4, ZNF175, RNF19A, BLTP1, SPDL1, MOSPD2, FERRY3, MET, ZNF91, NSRP1, H2AC20, ROCK2, TIPARP, KRR1, SRFBP1, TOP2A, GTF3C3, RLIM, TPX2, CCDC59, DDX60L, ESF1, GNL2, HIGD1B, C1orf198, PECAM1, USP8, SCN4B, ZNF721, CHD9, DHX29, SCGB3A1, ESCO2, FAT1, FXYD1, RFC1, DNTTIP2, SERPINB2, COPB2, SOSTDC1, CCL5, JMJD1C, AZI2, ZNF277, EIF2S2, PSMD1, ARHGAP21, MAL, CFAP276, TRIP11, FIBIN, GPR146, TTC21B, GEN1, ZNF267, DOCK11, WDR43, IPO5, CCDC88A, TNFAIP6, ODF2L, SAMD9, TMF1, SLC4A1AP, SMC6, SRBD1, AOX1, HIF3A, SYNE1, ANKRD50, ATP6V1D, FAM167A, IMPA1, CWC22, SLC6A14, KLK11, FANCI, ZNF292, KIF23, R3HCC1L, CFI, ANKRD36B, CCDC18, ARMC8, PJA2, S100A3, SLC7A2, SMC3, MIOS, NDRG4, FAM171B, BCLAF1, ST8SIA6, SMC5, EIF2S1, KNL1, VPS13C, RAI14, MTHFD2, CCDC141, RAMP2, PKP2, TMEM178A, KIF20A, HSPA13, HLA-DRB5, WRN, LRPPRC, SELE, PGM3, GFPT1, CEP55, FOXF1, TTC3, ZNF33A, COPS2, SCYL2, OSBPL8, CAND1, PRPF40A, STEAP1, TXLNG, MS4A15, DST, MACC1, ZNF518A, ZNF845, ZNF33B, SLU7, HSPD1, TPR, IFI27, IQGAP1, TUT7, PBDC1, DIS3, U2SURP, FXR1, MCM8, CA1, AOC3, RB1CC1, SECISBP2L, ADGRL4, MCTP1, MFAP4, DDX10, USP34, OPA1, CCL20, PSME4, MTREX, PHIP, FAM91A1, BMAL2, CALD1, EPRS1, ANKRD28, ECRG4, HEATR1, ATAD2, CLDN1, MMP1, CDK1, KTN1, CEP290, PI15, AKAP9, MAPK6, VPS41, ACSL1, IBTK, THOC2, PNPLA8, AHI1, MAP7D3, PCM1, SOCS4, ZNF28, KYNU, BCAT1, MIS18BP1, IDH1, VCAN, PDE1A, ZNF841, BZW1, GALNT1, BRCC3, FBXO30, FGF7, BRWD3, ZNF100, ASPM, FRS2, EIF1AX, S100A4, CHORDC1, PPP1R12A, CD163, DDX1, GCC2, CACNG4, TMEM130, FCHO2, SPARCL1, ANGPTL1, SLTM, DDX18, BAZ1A, STK38L, ACSL4, FMO5, ATRX, CA4, BTBD8, FAM111B, RNF6, COPB1, IARS1, SKIC3, RIOK2, SLC41A2, ANLN, CFHR1, ECT2, AQP9, TNNC1, NOP58, ANGPT2, SLC5A8, CXCL8, SULF1, CLOCK, PTPN13, GDPD3, NIPBL, SPP1, RAB27B, SRPK1, QSER1, ARHGAP11A, TFEC, TRIP12, SUCLA2, TDO2, ZNF117, RAD50, LRRCC1, NR1D2, DSG2, ZFX, RANBP6, LBH, CFLAR, DDX52, IFI6, ALDH1L2, USP15, GSTM5, PLK4, DDX21, H3C11, BTAF1, IL18RAP, HSPA9, ZNF724, TBX4, HMGCS2, DNASE1L3, VIPR1, DLGAP5, STAG2, NAA15, FBN1, TLR2, CENPE, XCL1, PPP1R14A, ITPR2, KIF21A, ALAS2, CRIP2, KIF20B, XRN1, CENPF, ZNF148, CCDC102B, SMC2, CTR9, FCER1A, GNL3, PRELP, CCDC80, HSP90AA1, CHEK1, COL14A1, FRMD4B, SREK1, KLHL4, PUM3, IL13RA2, SAMSN1, CEP170, AGR2, TOP2B, USO1, ZNF429, DCLK1, UBR5, ACE2, RANBP2, MYCBP2, FRK, SMG1, GOLGB1, IVNS1ABP, LYSMD3, DHX36, EIF5, ADAMTS9, CCP110, NUCB2, SRP72, RBBP8, ZNF260, DNAJC3, ITGA2, IGF1, LTBP4, ATP13A3, HOXA4, SMC4, GRAMD2A, CLEC3B, ACSM3, LAMA2, CCT5, CEP295, HSP90B1, RSL1D1, MIER3, DNM1L
